Paper: PMC5114739
Source: Rummagene, which extracts columns of genes from supplementary tables. Genes are given as human symbols even where the study used another organism, and not in the table's order.

Column: 13059_2016_1092_MOESM2_ESM.xlsx-Table_S1-Unnamed_1
Genes (521): CD6 ACACB F13A1 STX16 SEC24C PMEPA1 FAM111A BATF TBCD ZEB1 HDC TAP2 ALPL FPR1 GIMAP5 CCL13 MEF2C IL26 IL12RB2 TAL1 CD1A MS4A2 SNRPN NEIL3 ATP9A LDLRAD4 UBE2L3 CTNS NCALD RHOJ DPP4 KCNH2 CEACAM3 CENPF DOK5 H4C12 CTSK MS4A1 LRRN3 XCL2 CXCR2 KLRD1 SIGLEC6 CLEC10A LEPROTL1 KLF9 KCNJ15 EPN2 OSBPL10 FABP4 LILRB2 BST2 CD8A ZNF91 HRH4 KIR2DS5 CYP4F3 FYB1 ACVRL1 SLC15A2 KIT HPSE S1PR5 MYO6 MSR1 OAS3 SCG2 SYT17 VASH1 EMP1 CDKN2AIP SLC30A5 TLE5 TMEM259 FCAR KAT6A TSC22D3 GNG7 PPP1R2 ARHGAP8 PHC3 FN1 TCL1A GIMAP8 VWA5A KLF12 HLA-B DOCK9 CEP68 MS4A4A AHI1 IL17A ZNF22 CD8B FPR2 BACH2 TACSTD2 ROBO4 PPM1H G0S2 FCGR3B LDB3 SLC25A37 SH3TC1 BCL2 CMA1 TARP THBS1 HEY1 CHIT1 H1-2 POMT1 SLC18A2 ADGRA2 SMAD1 FOXP3 MGAM SULT1C2 PREP MYO15B TNFRSF10C CTSW HS3ST2 THBS4 GZMM SIGIRR GADD45A PLVAP CDC25C MAP3K1 IGFBP5 CALCRL A2M MB RBM3 GDPD5 FCRL2 RAP1GAP PSPC1 CD1B CYSLTR2 TKTL1 TMC6 SPON2 GZMA TOX ZNF423 PTGS1 GATA2 ANOS1 MARCO ASF1A ZFP36L2 CPA3 CD3E CH25H FDX1 ADCY4 TAPBP POLR2J2 CD209 CCR2 GATA3 IL22 TBXA2R ICOS CARD9 S1PR1 GSTT1 ALDH1B1 CD101 S100A12 ATM B3GAT1 APOD SPIB ITGA9 DGKI FOXJ1 ADGRE1 LAIR2 CD163 SLC7A6 HPGD ZNF205 PRX TAP1 PTGIS DNAJB1 SRSF7 SGMS1 PPP2R5C GTF3C1 SMPD3 MAGEH1 PTPRB RORC DTNB NUP107 HBEGF TRAPPC9 LMAN2L ADGRF5 RRP12 CCL22 TCTN2 PASK RPA1 KDR ZNF747 MYCT1 ABCC4 RNASE2 LPCAT4 GOLGA8A TECPR2 PRR5 MME ME1 DHFR BCAT1 BIRC5 PDXK CXCL13 ENG GSTA4 DUSP4 PDCD1 SLC22A4 HES1 CDC7 NCR1 CD3G LIMA1 CD1E BLVRB BST1 CAMLG NFATC3 MADD CD72 HLA-C MRTFB FEZ1 TXK VWF NAP1L4 LIME1 MCM3AP NFATC4 IGL TIE1 PPP4R3A IL5RA RORA EMCN DDX50 ZNF528 LTK KMT2A CDC14A CRISPLD2 IFNG PRKCQ SPN CREB5 GUCA1A PCNX1 ZNF609 HELLS CTSG MMP12 RGS5 CD96 SYNJ1 FUT5 FGF18 KLRF1 SMAD2 CD1C FOXP1 ATF2 GNLY PRF1 SCARB2 CALB2 JAM2 FLT3LG PTGDS GZMB LTA ITM2A BCL11B SLC25A12 TIMM8A SRSF10 SYNGR3 CCR3 FZD2 COCH MPPED1 NUDT9 CD2 XCL1 CCL7 KIR3DL3 KCNK5 PPARG PCOLCE2 RUNX3 GGT1 ABT1 CD70 HLA-A ANP32B SF1 BLK MRC2 KIR3DL1 CNRIP1 HNRNPH1 CXCR5 AKT3 SLC7A10 DDX17 KLRB1 TRA ESAM TIPARP CSF1R PHEX SKAP1 BCL11A CHI3L2 REPS1 EDNRB DUSP5 LCK CLEC3B CHGB PCM1 TPSAB1 RRAD THADA CXCL5 SLC16A7 NKG7 CSF2 PVALB EGFL6 SCN3A ABHD2 CD19 NCOR2 CR2 TBCC EBF1 CD93 CYBB TRMO MICAL3 ATG7 PDGFD IL17RA TGIF1 CHI3L1 LRP8 TINAGL1 EVI5 PTGDR2 CXCR6 AQP3 APOE KBTBD11 SH2D1A CREBZF ADGRL4 MAPRE3 NR0B1 CD38 SIGLEC5 CD3D APLNR QRSL1 TRAF3IP3 YME1L1 PPFIBP2 CLEC14A MPO PECAM1 TM4SF18 CCR9 DNASE2B GAGE2A COL15A1 CAT CDK5R1 FRYL SIAH1 ICA1 GLDC RAI14 TRPV6 SCG5 SNRPD1 CD84 CDC5L ABCB4 PF4 RPP38 NEFL CD28 STK39 LRBA ADARB1 SLC24A3 DCSTAMP CYLD TEK PDLIM4 LAMP3 IDO1 PTPN13 ADCY1 EBI3 CLC CD160 NPR1 PRG2 LRRC32 SPARCL1 PNOC KANK2 SGCB RCOR3 HAUS3 COL8A2 ELAPOR1 MAOB GPC4 ADCYAP1 SIRPG TNFRSF17 MICAL2 KIR2DS1 TBC1D5 IFT38 MLPH ELANE SLC26A6 MYO7A ANK1 PLA2G6 TRD VAMP2 CSF3R SLC7A8 ST3GAL1 WDHD1 TSHR PSMD4 EWSR1 HPGDS CASP8 PHF10 CTLA4 BLNK CEACAM8 PMCH LDB2 KIR3DS1 DYSF MUC3B TRAT1 SLC39A14 CCL1 ZNF764 ECSCR THUMPD1 BTG3 APOL3 CCL4 KIR3DL2 IL21R KLRK1 ATL2 HSD11B1 CCL17 FLI1 ATF7IP MAF CD68 TPSB2 CDH5 APBA2 HLA-DQA1 GNG11 IL3RA COLEC12 ZBTB32 B2M HLA-DOB ABCG2 USP9Y FZR1 PDE4B EZR KIR2DS2 MS4A6A GZMH INPP4B ZBTB16 GM2A BORA MEFV DUSP2 APBB2 KIR2DL3 GALC ST8SIA1 CLEC5A

Column: 13059_2016_1092_MOESM2_ESM.xlsx-Table_S8A-Unnamed_3
Genes (14): HLA-DQB2 CANX HLA-DPB1 HLA-A HLA-DRB5 HLA-DRA CALR HLA-E HLA-DPA1 HLA-DRB1 HLA-DQB1 HLA-F HLA-C HLA-B

Column: 13059_2016_1092_MOESM2_ESM.xlsx-Table_S8C-Supplementary_Table_8C_Expanded_list_of_APM_genes_for_mutation_analysis
Genes (31): HLA-B HLA-C PSMB8 HLA-DOA HLA-DQA1 CALR HLA-DPB1 PDIA3 B2M HLA-DOB PSMB9 HLA-DQA2 HLA-DMA HLA-G HLA-DPA1 ERAP1 HLA-DRB1 PSMB10 HLA-DRB5 TAP2 HLA-F HLA-DRA HLA-DQB2 HLA-A HLA-DMB HLA-E HLA-DQB1 CANX TAPBP ERAP2 TAP1
